Paper: PMC11413390
Source: Rummagene, which extracts columns of genes from supplementary tables. Genes are given as human symbols even where the study used another organism, and not in the table's order.

Column: 41598_2024_71634_MOESM29_ESM.xlsx-4J-Unnamed_0
Genes (5): MED1, RBPJ, MAML1, EP300, BRD4
